Gene lists read by software from the paper's tables and supplementary files (Rummagene). Names were converted to human gene symbols, whatever the organism studied; row order is not kept.

Genes (40): ACVR1B CD14 CD44 CSF2RB CSF3R CXCL10 CXCL3 CXCL9 FAS GRB2 IFNGR2 IL10RB IL17RA IL1R2 IL2RG IL4R IRF1 IRF9 ITGA4 ITGB3 LEPR MAP3K8 OSMR PDGFC PF4 PLA2G2A PTPN1 PTPN11 PTPN2 SOCS1 STAM2 STAT1 STAT2 STAT3 TGFB1 TLR2 TNFRSF12A TNFRSF1B TNFRSF21 TYK2
Column: thorax-80-8-s002.pdf-7-SYMBOL

Paper: PMC12322413
